Paper: PMC11791054
Gene lists read by software from the paper's tables and supplementary files (Rummagene). Names were converted to human gene symbols, whatever the organism studied; row order is not kept.

Column: 41598_2025_88501_MOESM1_ESM.docx-1-Gene_ID
Genes (323): ARHGAP26 MYOF TMC4 MAMSTR SLC2A11 FDXACB1 FMOD ANKRD1 ANKRD16 ERICH2 CDKN2A ASMTL TRPM5 CD38 CSNK2A2IP CTSD FGFBP1 LAIR1 MYPOP TFIP11 TASOR2 DERL3 ZNF70 GRWD1 ZNF444 HTR4 ATP5F1C GSTT2 FFAR4 IGF2BP2 BBS5 KCNQ1 CRYBB1 CCDC89 SPINK13 LENG8 SP5 OR4E1 BAX GAD1 CFAP210 OPTC TMEM126B NOSTRIN HTR7 PLEKHA4 FKRP LGSN KASH5 POU2AF2 TARM1 INS CABIN1 CDC42EP5 VPS8 TAPT1 HERC2 ZSWIM9 ABCB11 FBXO38 DLAT SIX5 SACK1E CRYBA4 HTR1F AP2S1 NTN5 CYP26A1 ABHD12 TEAD2 ARHGAP35 PPP1R15A ZNF654 PPP2R1B TULP2 CARS1 MIF CRYAB OR4E2 TRPM4 HECTD2 GSTT4 NLRP5 DLG2 CA11 SMARCB1 SYTL2 GYS1 SPINK14 ZFP42 NAP1L4 SNRNP70 LIN7B ZNF71 HOATZ HTR2A METTL5 FGF1 GATA3 LRCH1 CCDC61 PROM1 FBXO46 SLC6A16 SPC25 SYMPK DBP LIPH TSPAN32 LENG1 SPRY4 POU2AF3 GALP HSPB2 POU2AF1 MYOG PIH1D2 DMPK RNF14 RPP30 PICALM NKAPD1 TMEM143 ODAD1 TIMM8B PPP5C MRPL23 IGFL1 FTL LRP2 SALL2 FUT1 CNOT3 NDFIP1 CFAP68 PPIG PHLDA2 METTL3 TRA2B SSB IGF2 MYZAP ITIH5 ENTPD6 GSTT1 CYP26C1 GORASP2 ACTR8 PRPF31 SELENOK CHI3L1 SULT2B1 PROS1 CCDC8 EPHA3 RBP4 NLRP8 ADORA1 SYT8 TH SIK2 SENP2 UCN3 NSUN3 RPS9 ZNF114 CHCHD10 TSSC4 TPST2 LHB NET1 FASTKD1 IL18 MYBPH DHRS9 EDDM13 RAB2B CHDH MYO3B TOX4 ZNF787 TUBAL3 RBFOX1 PYGB MMP11 CERS6 BCO2 DMWD SEZ6L SUSD2 LAYN PGLYRP1 OSCAR MBOAT7 STRN4 TFPT LGI1 FAM107B GNPDA1 LIG1 PRAME ANGPT1 HPS4 NLRP13 PRKD2 SRRD HSD17B14 CELF2 CACNA1D DMRTA1 KIN CALM3 CGNL1 RSPH6A PPFIA3 PHOSPHO2 SPHK2 TNNI2 GDI2 EMP3 FRA10AC1 TMEM41A NTF4 SPACA4 ZNF280A ARL13B EXOC6 ZNF280B CEP55 G6PC2 OCA2 SLC5A4 DEPDC5 IL17RB PPFIA4 RUVBL2 GRIN2D TNNT3 DKKL1 CDKN1C TMEM183A CCDC83 KCNJ14 LSP1 ZNF582 AKR1C4 MAP3K13 CYTH2 ZNF280D TMEM126A SLC5A1 TRIML2 SLC25A6 RPL18 MEIOSIN CACNA2D3 HRC NIPA1 ESD LMTK3 KDELR1 PNMA8A YWHAH BCAT2 EPHA6 STX19 ZNF667 SPINK6 PRR33 GNG8 SPINK7 SDHD CGGBP1 PTGIR DHDH PRELP H4C6 CDKN2B SFMBT2 CD37 OR10G3 TEX12 KLHL23 IFITM10 ASPHD2 NUCB1 IZUMO1 PCGF5 SPINK9 HIF3A FOXA3 SLC67A1 MN1 ITIH2 PTS BTG2 TAF3 TTYH1 UBR3 DACT3 FGF21 CREBZF NDUFA3 SLC1A5 DIXDC1 ASB13 EHHADH RASIP1 KCNA7 ALG9 TSEN34 BTG4 FRMD4A NANOS2 PDE6C SAXO3 TCF12 TRIML1 FUT2 AKR1C3 ASCL2 SYNGR4 NOVA2
